Paper: PMC3458876
Source: Rummagene, which extracts columns of genes from supplementary tables. Genes are given as human symbols even where the study used another organism, and not in the table's order.

Column: pone.0046249.s004.pdf-0-Animal; pone.0046249.s004.pdf-5-Animal
Caption: dioxin lineages are presented in Tables S2A (F1 generation females), S2B (F1 generation males), **S3**  (PDF)  Click here for additional data file
Genes (13): BBS9 C12orf57 C2 C3 C4A C5 C6 C7 C9 NUCLEOLIN PLAC8 SUPT20H TBL1XR1

Column: pone.0046249.s003.pdf-0-Animal
Caption: incidence of diseases/abnormalities in individual rats from control and dioxin lineages are presented in **Tables S2A**  (PDF)  Click here for additional data file
Genes (11): BBS9 C12orf57 C2 C3 C4A C5 C6 C7 C9 PLAC8 SUPT20H

Column: pone.0046249.s003.pdf-2-Animal
Caption: incidence of diseases/abnormalities in individual rats from control and dioxin lineages are presented in **Tables S2A**  (PDF)  Click here for additional data file
Genes (12): BBS9 C12orf57 C2 C3 C4A C5 C6 C7 C9 PLAC8 SUPT20H TBL1XR1
